Paper: PMC9241446 (part 41 of 50)
Source: Rummagene, which extracts columns of genes from supplementary tables. Genes are given as human symbols even where the study used another organism, and not in the table's order.

Column: DataSheet_1.xlsx-Supplementary_file_1-Unnamed_282
Caption: R-packages limma (28) and clusterProfiler (29) respectively. The gene set libraries for GSEA ( **Supplementary File 1**)  Gene set library for GSEA  Click here for additional data file
Genes (68): ZNRF2, ECE1, TOX, CSNK2B, TBX6, RUNX3, MRPL3, PTEN, INSL3, DNMT3A, MAP4K2, TOX2, TBX5, EOMES, DEPDC1, AKAP12, XRCC6, ACVR1B, SNX1, TRIM16, FGF3, RBM14, MLXIPL, ZNRF1, ITGA7, SEC14L2, AMIGO2, EIF2B4, KCNJ11, ZNF717, ZNF649, TRADD, BAK1, SOS1, OR2T34, MCC, KDR, NEUROD2, RPS3A, MIF, GSK3A, PPM1M, POLR2K, TGOLN2, HDAC6, POLD3, KIF3A, PRG2, SLC4A2, SYK, FBXO21, RIT2, CALCR, ARIH1, EPHB1, IPO7, STAT5A, SLC35B2, CSRNP3, AFF4, MAPK8, TRIM27, CCL5, DOT1L, EIF5A2, POLR2L, CDC34, BDKRB1

Column: DataSheet_1.xlsx-Supplementary_file_1-Unnamed_283
Caption: R-packages limma (28) and clusterProfiler (29) respectively. The gene set libraries for GSEA ( **Supplementary File 1**)  Gene set library for GSEA  Click here for additional data file
Genes (71): PLG, IGF1, ITGA6, ABCC3, EREG, NOD1, EP300, FAIM2, ZNRF2, ALPK3, GZMK, RPS6KA1, MAPK7, ARHGEF2, RAD52, TDG, HLTF, YWHAG, CALR, MCL1, SSTR5, CD74, P2RY2, ELMO1, HDAC3, LBP, CBFA2T3, REG3A, RMND5A, AHI1, ARIH2, TRIM24, GRM2, MTPN, PTEN, PSMD12, TICRR, HID1, POLR2L, MAP4K3, KLF4, TMEM107, CD40, ZNF419, PELO, ZKSCAN3, ZNF775, ACVR1, EPHB3, CYSTM1, BTBD1, AP2B1, VAT1, EIF2AK2, PKD1L3, CLTCL1, FGF4, KIT, MUSK, MAGEA2, PIK3CD, TNFSF13B, TIAM1, IL11, RAB43, CDC73, FBXO6, FXR1, ZNF711, NCK2, MAPK3

Column: DataSheet_1.xlsx-Supplementary_file_1-Unnamed_284
Caption: R-packages limma (28) and clusterProfiler (29) respectively. The gene set libraries for GSEA ( **Supplementary File 1**)  Gene set library for GSEA  Click here for additional data file
Genes (69): CCR2, RUNX3, ZNF653, TNFRSF17, INSR, DNMT3B, RO60, IPO8, FOXC2, RPS18, VPS4A, IL33R, NECAB1, EPS15, MGST1, VNN1, NFKBIB, ARRB1, UBE2H, TIAM2, FBXW11, MALT1, CHMP1B, SVOP, GRM1, STX1B, TBX3, SORBS1, RMND5B, ELOVL4, TNFRSF11A, CTCFL, SOS2, HNRNPA0, EIF4B, UBD, RNF20, CCL4, EPHB2, OR2W3, MUTYH, ZNRF3, B2M, FBXO9, NOD2, FGF5, POLK, SMARCA4, ATP2A1, NEUROD1, TGFBR3, SH3RF1, NEK10, EDNRA, P2RY1, SS18L1, COMMD7, TOM1, MAP4K1, UIMC1, RAMP3, HDAC4, CPE, IGF2, ZNF418, OPHN1, PIK3CD, TP53, DBF4

Column: DataSheet_1.xlsx-Supplementary_file_1-Unnamed_285
Caption: R-packages limma (28) and clusterProfiler (29) respectively. The gene set libraries for GSEA ( **Supplementary File 1**)  Gene set library for GSEA  Click here for additional data file
Genes (68): PTK2B, HDAC1, GDF2, SOD2, LTBP2, RPS17, SMNDC1, OR8B8, BDKRB2, ASIC2, UBE2I, NCK1, DIMT1, ERCC4, EXO5, SMARCB1, LANCL2, DHX9, CSRNP1, GTF3C1, HTATIP2, SLC2A4RG, PSMD14, PPM1G, SRRM1, GFRA2, HECTD3, FGF6, AVP, KLF2, TRIM21, ZNF417, TP53, VIPR1, GSK3B, RAC1, NEK1, TNFRSF18, REST, ATRIP, TRPM2, HAUS8, P3H1, SYK, YES1, EDNRB, ARHGEF1, ABCC8, EVI5L, MYO18A, MST1R, POLA1, CBFA2T2, RHOA, ZNF532, TOPORS, CSNK2B, SMARCA1, CLCN4, SP100, HECTD1, ENDOU, BMP5, FOXC1, GRM4, IGFBP7, IL36R, TMED2

Column: DataSheet_1.xlsx-Supplementary_file_1-Unnamed_286
Caption: R-packages limma (28) and clusterProfiler (29) respectively. The gene set libraries for GSEA ( **Supplementary File 1**)  Gene set library for GSEA  Click here for additional data file
Genes (70): CHMP1A, RAB41, ARRB1, PPP1R12A, COMMD9, FGF7, MEN1, FGR, NFIL3, PIK3CG, SEH1L, PIDD1, RUNX2, TAC4, ERCC3, SOS1, DOT1L, HNRNPA1, ZNF773, RAC2, PML, ALOX12B, MAPRE3, ATP6V1F, CSNK1E, ATP13A1, SIAH1, ARNT2, SS18L2, MRPL9, CUL4A, HECTD2, KLHL26, PPP5C, ARL13B, CLCN2, CCL3, LRP1, SMARCE1, CCR1, USP33, SKP1, HCK, PTK2, CYSTM1, THAP9, TMPRSS6, KIF1C, PCSK2, HDAC2, NFKBIE, REG3G, OSR2, YWHAE, ZNF416, OR2W1, MAP4K4, EPAS1, RAMP3, EPHB4, CD300LF, UBE2NL, ENDOD1, ACAN, RPS6KA3, UNKL, SNW1, GRM3, ZFP90, OMA1

Column: DataSheet_1.xlsx-Supplementary_file_1-Unnamed_287
Caption: R-packages limma (28) and clusterProfiler (29) respectively. The gene set libraries for GSEA ( **Supplementary File 1**)  Gene set library for GSEA  Click here for additional data file
Genes (68): IFT52, OR12D2, MYO1C, DRD1, ZNF530, RAB4A, DBNL, FN3K, TGFB1, H2AX, MGST1, EPHB1, CD44, YWHAB, IRF1, SFRP4, IPO5, ZNF536, LRP6, ATP13A2, DCPS, KIT, DHX33, CSRNP2, GRM5, RPS6KA2, UBE2C, PPM1A, OSR1, ST8SIA2, UBA7, BAK1, RNF144B, STK17A, NEK2, SUV39H2, ZNF814, PTK6, ADAMTS3, CLCN1, HECTD4, RPS19, MNDA, RPL13A, PHKG2, GSK3B, HDAC9, DR1, BBS7, HILPDA, ZNF831, EDN2, POLL, KIF1B, TENT4A, CNBP, HECTD3, NHSL2, CCL8, IP6K2, ZNF324B, KIF14, STK11, B2M, POLA2, CCNK, LGALS3, ENO4

Column: DataSheet_1.xlsx-Supplementary_file_1-Unnamed_288
Caption: R-packages limma (28) and clusterProfiler (29) respectively. The gene set libraries for GSEA ( **Supplementary File 1**)  Gene set library for GSEA  Click here for additional data file
Genes (68): EPAS1, TRPM2, TNFRSF14, CCL7, ABCC9, CLN3, TRADD, ZNF415, LRRK2, SFRP1, IL10, PCSK9, KLF8, RHBDD1, ABCC4, ARRB1, TOGARAM1, TFAP2B, ERN1, ERCC3, GDF11, EEF1D, SLC35F6, ZNF772, SLC34A2, SPRY2, DDIT3, HNRNPH1, OR4F21, PA2G4, DVL1, FBXW11, DHX15, GDF7, ITGA3, SFRP5, NOG, BSND, FGF9, ANPEP, FBXO6, LRP5, CAMSAP3, PBXIP1, NRP1, DRD2, SNX8, UBA6, GRM7, CCL2, TP73, ZNF585A, PIK3R5, ITGAV, ZBTB38, CSRNP3, FOXH1, ATP6V1H, STK17B, PTPRZ1, CCNH, MAPK3, SUV39H1, UBQLN2, ZFPM2, BMP4, KDR, ENPP4

Column: DataSheet_1.xlsx-Supplementary_file_1-Unnamed_289
Caption: R-packages limma (28) and clusterProfiler (29) respectively. The gene set libraries for GSEA ( **Supplementary File 1**)  Gene set library for GSEA  Click here for additional data file
Genes (66): BRCA1, OR8B4, FBXO4, RAB44, NSMCE3, PCSK6, TRIM39, TSPAN5, RECK, CIITA, CDC5L, BMP2, ABL2, DNM2, PROX1, FOXC2, RUNX1, CCL1, CACNG1, VPS4B, TRIM28, CAB39, POC1B, EIF2AK3, KLHL28, LAMC1, RALBP1, IVNS1ABP, LRP6, PRL, ABCC6, PPM1F, HAND1, ZNF585B, HECTD4, SP140L, KCTD13, TAC1, UBE2L3, MST1R, RAB6B, IL16, MEPE, CCNK, CCNE1, SENP6, OTUD7B, PIK3R1, CPNE1, NOTCH1, ST8SIA4, ATP6V0D2, COMMD9, RPL37A, BICD1, GDF6, SLC25A22, NMB, MAPK1, RBAK, PDGFRB, ENTPD3, SFRP2, FTH1, ACTR3, UBQLN1

Column: DataSheet_1.xlsx-Supplementary_file_1-Unnamed_290
Caption: R-packages limma (28) and clusterProfiler (29) respectively. The gene set libraries for GSEA ( **Supplementary File 1**)  Gene set library for GSEA  Click here for additional data file
Genes (68): TSSK6, WNK3, UBE2F, CCL5, MCL1, NME3, FBXO4, CD14, IL13, TRIM25, CEP152, APOA2, SNX9, NRG1, RNPEP, CCNH, SST, DHX16, MAPK1, PDGFRA, EBF3, MKKS, NUAK1, LRP5, FIS1, LGALS3, DRD3, ITGB1BP1, ZNF655, TNFRSF11B, IFI16, KIF14, RCOR1, SUPT4H1, SPG11, IL6, CDK5R1, IPO9, TCERG1L, AKAP6, AGAP3, LAMC3, ATP7B, DDX11, PEX3, WNT11, ENTPD6, POLI, FOXL2, PCDHB16, PCSK4, TGFB3, TNFRSF8, TFAP2A, OR8B3, HHEX, BRMS1, PML, NOTCH2, EPHB3, FBXO7, UBR4, SIAH2, UBA52, EEF1G, TRIM32, CAMKK1, CD40

Column: DataSheet_1.xlsx-Supplementary_file_1-Unnamed_291
Caption: R-packages limma (28) and clusterProfiler (29) respectively. The gene set libraries for GSEA ( **Supplementary File 1**)  Gene set library for GSEA  Click here for additional data file
Genes (64): SMARCA2, RIMBP3C, PIK3R3, EPB41L1, RYK, ITGB3BP, EPHB2, FOXC1, VHL, NRP1, CCL4, CAMKK2, CRIPTO, CBLL1, YAP1, CACNG2, POLH, FOXE1, SUMO1, CHUK, SIAH1, HASPIN, IFT57, ANPEP, ACTR2, RTF1, MTOR, AMBN, KLHL29, DRD2, AZGP1, LAMC3, NOP53, CCNC, IL19, SFRP1, ATP7A, PCDHB15, FOXL2, FBXO6, RAB6C, PIM2, FBXO4, RAB43, SLC34A1, MYH9, GOLGA7, ZNF776, DVL2, EPC1, KIT, BCL3, TNFAIP3, EVI5, TGFA, NEK11, NOP16, TMIGD3, TPCN1, E2F1, FOXL1, CCL2, TGFB2, CD3E

Column: DataSheet_1.xlsx-Supplementary_file_1-Unnamed_292
Caption: R-packages limma (28) and clusterProfiler (29) respectively. The gene set libraries for GSEA ( **Supplementary File 1**)  Gene set library for GSEA  Click here for additional data file
Genes (66): EPHB4, CCL3, TAC1, NRP1, ATP6V0A1, CALHM4, ZMYND8, OR12D3, PLEKHM1, TWNK, TNFRSF1A, CACNG3, EPB41L3, WASL, ZNF534, BAHD1, HSF2BP, SLC25A26, GFRA2, UBR5, SRPK1, RPS10, FBXO6, IQCB1, ZNF703, RBMS1, BMI1, GAB2, DHX9, HDAC10, FTH1, TRIM35, FBXO7, PAPPA, TNFRSF6B, GDF15, DAB2, EVI5, PRLR, PTPRK, NOSIP, BOLA2, CDKN2AIP, RIMBP3B, APC, LAMC2, SFRP1, INSR, SNX6, APOA5, DCAF11, YWHAH, EVI5L, TNK1, IER3IP1, CD86, TCEA2, PIK3R3, INSM1, RAD50, MAPK10, RUNX3, CDK6, RPTOR, NEK10, TELO2

Column: DataSheet_1.xlsx-Supplementary_file_1-Unnamed_293
Caption: R-packages limma (28) and clusterProfiler (29) respectively. The gene set libraries for GSEA ( **Supplementary File 1**)  Gene set library for GSEA  Click here for additional data file
Genes (63): CD74, SPTBN2, AP2A2, LAMC2, MAGOH, EPDR1, KALRN, CTSH, KDR, NSG2, SIN3A, CTSB, FYN, OGN, KLHL22, ENPP2, KIAA1958, APC, MCM8, OR8B2, TAF1, IGF1, MIF, DHX33, TMED7-TICAM2, KMT2D, SEMA3A, LIF, WNT5A, TSSK4, LAMB2, SP3, ADAMTS9, AGFG1, FBXO9, CDC42, TRIM37, CCL2, CALHM5, BEX3, TNFRSF9, CDK2, PCDHB14, TOX, MTCH1, SMARCA4, MAPK7, FBXO6, UBR4, RELA, BRCA1, CEP290, SRPK2, GFI1, CRKL, PIK3R2, KARS1, DRD4, HAX1, TMPRSS6, RAB4A, CD14, RREB1

Column: DataSheet_1.xlsx-Supplementary_file_1-Unnamed_294
Caption: R-packages limma (28) and clusterProfiler (29) respectively. The gene set libraries for GSEA ( **Supplementary File 1**)  Gene set library for GSEA  Click here for additional data file
Genes (61): YWHAH, CTSA, PRKN, BUB3, RUNX2, CACNG4, ABL1, AP2A1, ASPN, PIK3R6, KLHL23, EPHA4, WNT5A, MTCH2, PDCD10, GOLGA7, CCL1, ZNF775, SNRPD3, IGF2, RAC1, IGF2BP2, ITGB1BP1, SNX7, UBE2G2, CHD4, ZNF613, MCM4, PRICKLE1, TSSK2, SMN1, IFI16, BMI1, TSHZ3, IMPACT, HDAC1, PTPRN, TNFAIP1, GRID2, LAMB1, IGF1, ADAMTS7, CPNE1, FBXO9, FOXE3, PHB1, EIF5A, ERCC1, PTK2, IL23A, AATF, IL34, OCRL, PCDHB13, CDK5, RPS11, NEURL1, SRC, OR5AU1, NUBPL, CALHM6

Column: DataSheet_1.xlsx-Supplementary_file_1-Unnamed_295
Caption: R-packages limma (28) and clusterProfiler (29) respectively. The gene set libraries for GSEA ( **Supplementary File 1**)  Gene set library for GSEA  Click here for additional data file
Genes (61): GFRA1, TPCN2, CD80, SIPA1L1, PIK3R2, SP1, EPHA10, EPN3, BABAM2, HRAS, ZNF701, CACNG5, DRD5, UBE2A, RHOA, UBA52, BEND5, ATP6V0A1, NUCB1, TSSK3, UBR3, ITGB1, GHR, TRIM21, TCFL5, UHRF2, OR1D5, HNF4G, MCM5, NPM1, ARHGAP29, TBC1D9, IL18, LPAR6, IFNG, RPS14, IGFBP7, RPL39L, SBNO2, BMAL2, WNK1, OSR1, PRKRA, ACVR1, TWIST2, WIPI1, FLT1, DHX36, NOCT, RAB6A, RAD51, TIMM8B, CHEK1, RABGGTB, ZNF532, NIF3L1, IL2RA, IGF2, SMURF1, BCL6, PHF21A

Column: DataSheet_1.xlsx-Supplementary_file_1-Unnamed_296
Caption: R-packages limma (28) and clusterProfiler (29) respectively. The gene set libraries for GSEA ( **Supplementary File 1**)  Gene set library for GSEA  Click here for additional data file
Genes (59): UHRF1, CASP9, ZNF773, AKR1C2, ZFP14, SEMA3D, IL2RB, MUSK, ARL6IP1, CREM, ARHGAP28, TBP, RPS27, PTPN23, E2F2, WNT6, NF2, WNK2, ERAL1, USP27X, TAF1L, CACNG6, SOCS2, CLCN7, TYK2, PTGES2, RAD52, FLT3LG, KLHL24, TRIM23, FBXO2, RPS13, TNFRSF4, E2F1, TP53, GFRA4, RAC1, WIPI2, SP3, SUPT4H1, ZNF639, NOP53, CAMKK2, IGF2BP1, KARS1, SORT1, ATAD3A, CTSB, NUP42, MT3, OR2T29, CDK1, CUL4B, IKZF1, UIMC1, TBC1D1, TIMM8A, PUM2, TGFB1

Column: DataSheet_1.xlsx-Supplementary_file_1-Unnamed_297
Caption: R-packages limma (28) and clusterProfiler (29) respectively. The gene set libraries for GSEA ( **Supplementary File 1**)  Gene set library for GSEA  Click here for additional data file
Genes (59): IFIT3, FUZ, POU4F1, STK39, GDF11, CLCN6, TRIM33, FBXO45, YAF2, DHX38, CSNK2B, ERBB4, UNKL, CUL4A, POFUT1, ZNF530, PUM1, TNFSF14, GCG, NTAQ1, PROX1, ATOH8, TBC1D2, GBF1, MSRA, THOC6, KLHL25, OSMR, PRLHR, POLD4, P4HB, DDX20, BCL3, RTF1, TMED7-TICAM2, NUP133, SP2, ERCC4, MEN1, RORB, OR7D2, ERICH3, SMYD2, SIGLEC14, POU1F1, APOBEC1, EXOSC9, LDB2, NXN, MAP4K4, E2F2, MCM6, TWIST1, TFAM, CTSA, OR1D4, HRAS, NF1, APP

Column: DataSheet_1.xlsx-Supplementary_file_1-Unnamed_298
Caption: R-packages limma (28) and clusterProfiler (29) respectively. The gene set libraries for GSEA ( **Supplementary File 1**)  Gene set library for GSEA  Click here for additional data file
Genes (57): SMCR8, RORA, IGF2BP3, CASP8, RPS26, PKHD1, NUP50, LHCGR, GRIP1, DCLK1, HUWE1, TUBB, NXPH4, IRF6, ZNF703, ERN1, CALM2, HTATIP2, TRIM16, SEMA3E, TRIM24, SYP, ITGA1, SHARPIN, WWTR1, MLX, VPS33B, WARS1, SP5, VCAN, PDGFRB, VAV1, PDE10A, PTK2, AKR1C3, IKZF4, CLCN5, E2F3, GIT1, PCDHB12, HSPD1, MCM7, WNK3, POU4F1, OR2T27, POLB, RHOA, PITHD1, POU4F2, HDAC5, CRK, RAB12, BRCA1, ZNF772, SMARCB1, MAP4K5, SUFU

Column: DataSheet_1.xlsx-Supplementary_file_1-Unnamed_299
Caption: R-packages limma (28) and clusterProfiler (29) respectively. The gene set libraries for GSEA ( **Supplementary File 1**)  Gene set library for GSEA  Click here for additional data file
Genes (59): ERBB2, OAT, TOP1, RPS29, EIF5A, WNT11, VEGFA, KLHL20, LDB1, EIF4E2, TBC1D3, PRMT1, RHOF, GFRA3, CALM3, MSR1, TGFB1, PHF21B, ENDOV, CD3D, BTC, TRIM28, WNK4, PARVA, BMP4, KDR, WWTR1, RNGTT, TAF1C, CD38, ARHGAP26, PDGFRA, TFAP2B, HARS2, ESYT1, RNF24, TCL1A, ZBTB4, DCAF15, PTGES2, GRID1, UBE2B, EI24, BCL6, TRIM38, ZMYND8, NOTCH1, E2F4, OR1D2, RAB11A, APOA1, TENT4A, ZNF711, MAPK10, PDGFRB, IFNK, ACVR1C, ZNF639, TBC1D9

Column: DataSheet_1.xlsx-Supplementary_file_1-Unnamed_300
Caption: R-packages limma (28) and clusterProfiler (29) respectively. The gene set libraries for GSEA ( **Supplementary File 1**)  Gene set library for GSEA  Click here for additional data file
Genes (57): HCK, RAB11B, SFMBT1, ADRM1, TFAP2C, RYK, GKN2, TAF1D, KHDRBS1, PCDHB11, TAF15, PDK4, NOTCH2, CALM1, ULK1, BTK, ERBB3, TP53, POLE, PTGIR, SP100, MCM2, FBXO2, NFIL3, CEBPB, SRPK1, ERCC3, IFNG, EFEMP1, PIP, PDGFRA, DNMT3L, LILRB2, OCRL, CTSH, NCOA1, EGR1, LMO7, LMTK2, MC1R, RAB10, E2F5, ARHGAP25, TGFB2, AATF, SNRPA1, SEMA3B, AXL, PPM1F, SP4, EXOSC4, RPS28, IL1A, OR2F2, BNIPL, ETF1, SIGLEC14

Column: DataSheet_1.xlsx-Supplementary_file_1-Unnamed_301
Caption: R-packages limma (28) and clusterProfiler (29) respectively. The gene set libraries for GSEA ( **Supplementary File 1**)  Gene set library for GSEA  Click here for additional data file
Genes (59): WBP2, DMBX1, EPGN, SEMA3C, YWHAQ, HDAC3, BCL3, ANKRD17, AMPD3, MATK, SALL1, NPM1, PRLR, OR2F1, PEX10, LYAR, GRID2, DHPS, TAF9, MCOLN1, ATP13A5, CRIPTO, UBA52, TGFB3, L3MBTL1, RAB27A, CDC45, PPP3CA, MIB1, FBXL19, TIPIN, BMPR1B, TBC1D4, PCDHB10, TUBB, MRPS2, IFITM1, TAF13, SP7, PIK3R1, FLCN, APOH, TFAP2D, FAS, TAF1A, EGR2, EPAS1, SMARCA2, ETHE1, BPIFB2, IL1B, IL6, KLHL20, ARHGAP24, DVL1, OLFM2, MXRA8, MCM3, CCNL2

Column: DataSheet_1.xlsx-Supplementary_file_1-Unnamed_302
Caption: R-packages limma (28) and clusterProfiler (29) respectively. The gene set libraries for GSEA ( **Supplementary File 1**)  Gene set library for GSEA  Click here for additional data file
Genes (59): PTEN, MLF1, SALL2, CBS, CXCL8, ALDH5A1, ZC3H6, NUP58, SP100, SBNO2, RBM5, RCN1, RHOF, TTBK1, KEAP1, OPHN1, ERCC8, EIF4E, AMFR, ALPK3, CD74, EXOSC2, EIF2AK2, DVL2, OR5L2, MIF, TRPC4AP, GHRH, KAT5, TBC1D1, DKKL1, RGP1, MATK, ATXN7L3, DCSTAMP, RAB15, TRIM34, SNX6, SHPK, UNC79, EXOC5, SFRP1, LILRB3, GRB2, KCTD2, PEX14, FFAR4, GTF3C2, TAF11, RPL27A, SP6, TBX21, GLP2R, PPIF, GTF2A1L, PIK3R1, HDAC4, UBE2I, GDF10

Column: DataSheet_1.xlsx-Supplementary_file_1-Unnamed_303
Caption: R-packages limma (28) and clusterProfiler (29) respectively. The gene set libraries for GSEA ( **Supplementary File 1**)  Gene set library for GSEA  Click here for additional data file
Genes (58): AHI1, SP9, TBC1D2, EXO1, SHC1, TSC2, SGSM3, GKN1, ARHGAP33, HYPK, HDAC1, CDKN2AIP, CCNL1, RHOG, LRP6, ATP13A4, MNDA, PER3, PEX12, TBC1D5, MRPS7, KCTD5, WWTR1, EPAS1, TAF1B, APOE, INPP5K, MAPK9, OR10AD1, ALB, LILRB2, EXT2, TAF12, PPP3CB, PLEKHM1, ERN1, DVL3, GTF3C3, DPEP1, RBM22, SALL3, CEBPA, EPHA10, PACRG, EREG, MCL1, UTS2R, THBS1, KLHL21, TGFB2, BMPR2, ANK3, GFRAL, TXK, CD47, TFAP2E, FBXL2, XBP1

Column: DataSheet_1.xlsx-Supplementary_file_1-Unnamed_304
Caption: R-packages limma (28) and clusterProfiler (29) respectively. The gene set libraries for GSEA ( **Supplementary File 1**)  Gene set library for GSEA  Click here for additional data file
Genes (60): KIF16B, PIK3CD, KEAP1, IFT43, SOX9, NME2, NLGN1, KMT2D, PER2, EXTL2, RAB12, GDF15, SMARCA4, ZC3H4, MRPS6, ARHGEF2, IGF1, RAB13, ITCH, AMPD3, CALML3, RAF1, OGT, CRY1, ITGB2, HNF4A, EPC1, ARHGAP32, APOA1, KCNQ2, GZMA, CHRFAM7A, SALL4, YWHAH, CCL3L1, PALLD, HDAC2, IL21, E2F7, NLK, OR6N2, NRG1, GTF3C4, FBXW11, CASP3, FBXL14, ERN2, TXN, MAPK8, INSR, CAPN3, RAB9A, RRAGA, LRP5, CCAR2, SUMO1, UBE2W, INTS2, SWT1, SDC2

Column: DataSheet_1.xlsx-Supplementary_file_1-Unnamed_305
Caption: R-packages limma (28) and clusterProfiler (29) respectively. The gene set libraries for GSEA ( **Supplementary File 1**)  Gene set library for GSEA  Click here for additional data file
Genes (60): RPS21, TNPO1, ABHD17A, GTF3C5, EGR4, CFAP221, PHB1, F8A1, INTS1, E2F8, MAGI2, ZNF76, BRMS1, ITGB1, OPRK1, RAB9B, RARRES2, WNT1, PALM, PSMD11, SOX9, TFAP2A, B3GNT5, UHRF1, ANO6, SOX8, DDIT3, UBE2Z, KCTD6, ZKSCAN7, LRP5, OR5L1, RHOU, PML, PINX1, AXL, NEURL1, APBB1, ARNT, MRPS5, SEMA3F, BOP1, RBAK, IFIT5, KCNK3, TLR2, AKR1B1, POLD1, ARHGEF11, FUZ, SFRP1, CCNF, RAF1, MLX, IGF2, TBC1D3, TTBK2, ITGA6, LILRB3, SHMT1

Column: DataSheet_1.xlsx-Supplementary_file_1-Unnamed_306
Caption: R-packages limma (28) and clusterProfiler (29) respectively. The gene set libraries for GSEA ( **Supplementary File 1**)  Gene set library for GSEA  Click here for additional data file
Genes (60): AURKA, EVI5, APBB2, NTRK2, IL33, PAM, PSMD10, DTL, RPS20, UTP15, OSM, IL18R1, APBA2, FHL2, GTF3C6, SP8, WNT2, POLD2, RAB10, TBC1D8, RPS6KA2, PTPN22, XBP1, CTAGE15, BMAL1, HTR1A, ELMO1, KAT8, CEBPD, TMEM216, EDA2R, DERA, WWTR1, ANK2, RELA, HCRTR1, PDX1, TNFAIP3, BRMS1, TP63, PTN, RUNX2, PRR5L, FAAH, ARHGAP31, KLHL42, PDK3, OR6N1, INTS4, CALML4, ZNF71, PER1, OTULIN, ABCC1, ITIH2, PTMA, RHOG, PHF21A, ZNF528, UBE2S

Column: DataSheet_1.xlsx-Supplementary_file_1-Unnamed_307
Caption: R-packages limma (28) and clusterProfiler (29) respectively. The gene set libraries for GSEA ( **Supplementary File 1**)  Gene set library for GSEA  Click here for additional data file
Genes (59): NOL3, IL10, NPM1, PSMD11, NME2, WAS, ZNF527, TNFSF13, LPAR1, DERL2, UBE2L6, ARHGAP30, GABRG1, RNF20, FAIM2, PSMD13, ABRA, MAGI1, ZC3H8, NFE2L1, NOP53, TRIM31, STAT5B, SRF, SEMA3G, CDAN1, ZBTB32, GDF10, SOX7, OPRD1, AURKC, EAF1, APBA1, TNPO2, POU3F1, INSRR, HDGF, OR4F17, BST2, UBE2T, CREM, DTX1, WNT3, POLD3, PAN2, E2F7, TBC1D4, RAB14, NLRP12, MRPS9, ATG4D, BNIP3, GPRIN1, PTPN14, CHD5, IL2RG, TP73, RPS23, TRIM17

Column: DataSheet_1.xlsx-Supplementary_file_1-Unnamed_308
Caption: R-packages limma (28) and clusterProfiler (29) respectively. The gene set libraries for GSEA ( **Supplementary File 1**)  Gene set library for GSEA  Click here for additional data file
Genes (59): MCM10, GIP, ABCB4, TYK2, AIF1, ZBED6, INSRR, INTS3, SSX7, AURKB, KIT, NFE2L2, BMX, VSX1, CCL3, TNPO3, FUBP3, NTRK1, SOX2, EGR1, WNT4, TCP10L, SELENOS, ZNF74, RIGI, IL17A, CXCL1, E2F1, FOXC1, ELMO2, CLOCK, ITM2B, RORB, NEUROG1, IGF1, PTBP1, OR4F16, AKR1B1, FLT3, MOS, PARD6G, HYCC2, RND3, CEP162, GOLPH3, ZFAND6, PSMD12, RELA, MIA3, TLR2, TAF1, CRKL, PSMB11, TAF10, TDG, FKTN, SFRP2, CEACAM3, VPS45

Column: DataSheet_1.xlsx-Supplementary_file_1-Unnamed_309
Caption: R-packages limma (28) and clusterProfiler (29) respectively. The gene set libraries for GSEA ( **Supplementary File 1**)  Gene set library for GSEA  Click here for additional data file
Genes (59): EGR2, CDC73, STK17A, RAB15, WASL, MPO, GABRG3, AXL, UBE2L3, PSMD10, PTBP2, RPS25, LRTM1, PTK6, PSMD14, NOS3, NEUROG3, CASS4, OR51V1, YWHAH, DERA, PCID2, RAB19, FRAT1, DENND4A, TRIM59, BCOR, APOBEC3D, ZFAND6, PTPRC, TEFM, FAM13B, CDC34, RTN4R, OTUB1, TNFAIP1, VEGFA, TNFRSF1A, SSRP1, BAK1, SOX8, ESM1, TTBK1, GAL, UBE2K, TLR2, CHEK2, POLK, RORA, PCDH17, EAF2, TRIM13, HDAC9, NFE2L3, N4BP2L2, LGALS1, TBP, PABPC4, INS

Column: DataSheet_1.xlsx-Supplementary_file_1-Unnamed_310
Caption: R-packages limma (28) and clusterProfiler (29) respectively. The gene set libraries for GSEA ( **Supplementary File 1**)  Gene set library for GSEA  Click here for additional data file
Genes (59): SNW1, TBC1D5, PTN, PER1, HMBOX1, CD19, PPIE, DHX9, OR4F15, APOBEC3F, RND1, INHBA, PRICKLE1, LRTM2, TP53, STOML3, MAGI1, BST2, KLB, MRRF, AURKA, FRAT2, APBB1, TMED7-TICAM2, AP2A1, RAP2B, RPS24, PAK2, CILK1, EPAS1, NME2, CXCR2, CTR9, NLRC3, PATZ1, KCTD10, FAS, XIAP, USP16, ZNF525, EGR4, VWF, PCDH20, DLX1, CXXC5, C4A, RUNDC1, UBE2M, LAMC1, ATG4C, NALF1, THAP1, POLL, TARS1, CIB1, TNFRSF1B, IGF2, TSHR, PHF21B

Column: DataSheet_1.xlsx-Supplementary_file_1-Unnamed_311
Caption: R-packages limma (28) and clusterProfiler (29) respectively. The gene set libraries for GSEA ( **Supplementary File 1**)  Gene set library for GSEA  Click here for additional data file
Genes (54): TCF7L2, HYAL1, RAMP3, SSX5, KEAP1, WDFY2, TFAP2A, CHUK, MAOA, FOXA3, MIER1, FAM184B, SLU7, PSMB10, EFEMP1, ARHGAP39, HDAC8, KLF5, TRAK2, PIK3CD, FBXO44, BAP1, JMJD1C, MCM8, TP63, FBXO6, RAB22A, POU3F3, ADRA1A, TBL1X, TOX3, MNT, OR2V2, CEACAM3, INTS6, BST1, RAB13, DLX4, XBP1, CUL4A, HCRTR2, RAB17, APOBEC3G, OR1D2, CCDC85B, UBE2N, PCDHGA4, CD44, ATG4B, FAM20C, SYNE2, PSMD13, GDF9, PAK1

Column: DataSheet_1.xlsx-Supplementary_file_1-Unnamed_312
Caption: R-packages limma (28) and clusterProfiler (29) respectively. The gene set libraries for GSEA ( **Supplementary File 1**)  Gene set library for GSEA  Click here for additional data file
Genes (56): TNFRSF21, GABRG2, ANKRD13C, ABCB1, FOXF2, SNU13, ATG4A, GNPTAB, SALL1, ZNF587B, KLF4, TRAK1, MRPS16, CCNF, E2F1, RND2, ENTREP1, PC, STS, EP300, CEACAM1, ZNF888, FOXG1, ATXN7L3, PICALM, KRT18, TXN, USP10, APLNR, FOXA2, TNFSF11, TBC1D8, TBC1D9, EDNRB, ERCC8, OR2V1, RAB18, TAF1L, RGS14, TCF7L1, APOBEC3H, COMP, SRPK2, PTPRC, HIVEP2, PCNX1, ITGAM, BRCA1, ZNF749, BMP15, TRIM28, TLR9, PDPK1, RNPS1, DLX5, SERTAD1

Column: DataSheet_1.xlsx-Supplementary_file_1-Unnamed_313
Caption: R-packages limma (28) and clusterProfiler (29) respectively. The gene set libraries for GSEA ( **Supplementary File 1**)  Gene set library for GSEA  Click here for additional data file
Genes (57): JCAD, FOXA1, ABL1, ROBO1, PTK2, CBLC, PDE1C, INTS5, TSPAN6, PPP2R3A, ADCYAP1, POLG, TNFSF13B, SORL1, XRCC6, PIK3C3, FLCN, FAM20C, YAP1, RAP2B, ANAPC5, PSMD12, ONECUT3, ZHX3, HRAS, USF2, MIF, GTF3C1, CREB1, E2F2, PAK2, DUSP10, ATM, SYT10, ZNF746, HIVEP1, PRKN, MRPS17, HERC5, VWF, CDK6, CCN1, MORC3, BTRC, SUFU, ARHGAP36, CUX2, RAB14, HHEX, RAP2C, SFRP1, MCM9, MRPL1, VIPAS39, CEACAM5, CX3CL1, SALL2

Column: DataSheet_1.xlsx-Supplementary_file_1-Unnamed_314
Caption: R-packages limma (28) and clusterProfiler (29) respectively. The gene set libraries for GSEA ( **Supplementary File 1**)  Gene set library for GSEA  Click here for additional data file
Genes (58): ZKSCAN5, P2RX7, CHUK, FCGR1A, TBC1D1, CAMK4, BRAT1, CD28, CATSPER3, E2F3, CDK2AP1, GYPA, SCIN, BMAL1, OR8A1, FOXD1, PDIA4, EGR1, MIEN1, ORC6, AURKB, ACER3, ZNF608, SH3RF1, INTS8, SOCS3, RELA, BMP10, PDPN, HIVEP3, ZNF503, TGFB1, CUX1, USF1, IL26, BST1, INSL3, PPP2R3C, FAM234B, MYH6, VPS45, SALL3, DHX8, BCL6, KLHL38, GDF2, CEACAM8, TFAP2B, PTS, PSMB11, KNG1, EFNB3, RTP5, SOX9, CHCHD10, FOXF1, DDIT3, OGFOD1

Column: DataSheet_1.xlsx-Supplementary_file_1-Unnamed_315
Caption: R-packages limma (28) and clusterProfiler (29) respectively. The gene set libraries for GSEA ( **Supplementary File 1**)  Gene set library for GSEA  Click here for additional data file
Genes (58): SALL4, ABCB7, SUMO1, EAF2, ARHGAP35, STAT5B, UBE2K, CD27, TNFSF10, TFAP2B, EFNB2, GSPT2, FGF10, DNER, CCAR2, DHX9, BTC, CIITA, ZBTB40, TAF1, DTL, DUOX1, SLC24A4, FAM53B, PDLIM4, ORC5, TSC22D4, ONECUT1, LGALS9, YWHAZ, CCND2, CBFA2T3, PPP2R3A, EGR2, AKAP13, EOMES, CEACAM1, PRDM5, FBXO40, HDAC6, CCL7, ERBB4, POLI, CSNK1D, CDK4, POMC, ROBO2, UBE2L3, INTS7, PTPRB, CCL8, TBC1D2, FHOD1, CAMK1, MINK1, RAB19, ZFAND4, IFT46

Column: DataSheet_1.xlsx-Supplementary_file_1-Unnamed_316
Caption: R-packages limma (28) and clusterProfiler (29) respectively. The gene set libraries for GSEA ( **Supplementary File 1**)  Gene set library for GSEA  Click here for additional data file
Genes (56): RTP3, CORT, CHCHD6, SIN3B, CREB1, RAF1, ARHGAP45, SBNO2, PSMD14, KBTBD13, PSMB10, MRPS14, HAND1, GSPT1, RAP2C, MARVELD3, ZKSCAN7, SSX3, ZNF706, TFB2M, KPNB1, PPP2R3C, PTPRZ1, INTS9, ONECUT2, PARP16, NGF, OR1C1, DNER, SCGB3A1, ZHX1, ACER2, PRDM2, RUNDC1, METTL16, PNMA2, KIF13A, CEACAM6, KLHL33, GADD45B, FATE1, FOXF2, PAK2, TGOLN2, CD14, FAM20A, NCOA2, CAPN3, TLCD3B, INSL6, IFT56, TCF4, ORC2, AKR1B1, TFAP2C, PDGFRB

Column: DataSheet_1.xlsx-Supplementary_file_1-Unnamed_317
Caption: R-packages limma (28) and clusterProfiler (29) respectively. The gene set libraries for GSEA ( **Supplementary File 1**)  Gene set library for GSEA  Click here for additional data file
Genes (57): RPS16, POLH, DDR2, OR5K4, PNMA1, BMAL2, RTP4, FBXO41, ABCB8, XRCC6, TCF3, ERCC2, RAB17, MTOR, PDGFRA, PAF1, FOXK2, LGALS9, STAB2, CD81, RAB12, ENC1, DUOX2, PAK1, TBX2, UBE3A, UBE2I, NCOA3, CEACAM8, CCKBR, ALDOC, USP47, IFI16, IGF1, PGRMC2, ALOX15B, STK38L, KCTD13, CDK3, SIN3A, MRPS15, FAM20B, FAM78A, CELSR2, CCL5, P2RX6, ZNF528, GADD45A, HERC6, ORC1, CCL7, ZHX2, GPER1, ZNF765, POLB, ARHGAP44, FGFR1

Column: DataSheet_1.xlsx-Supplementary_file_1-Unnamed_318
Caption: R-packages limma (28) and clusterProfiler (29) respectively. The gene set libraries for GSEA ( **Supplementary File 1**)  Gene set library for GSEA  Click here for additional data file
Genes (55): MRPS12, YES1, CCL5, EPOR, E2F1, DDX3X, PTK2B, RAB18, FBXW11, FOXK1, EFNB1, EP300, P2RX5, FOXF1, ACTR10, RABGGTA, ENDOV, POLR1C, PHF12, CDC42, UNC93B1, SMARCC2, HNF1B, ZNF503, TLR7, TSLIG3C, STUB1, SPDYA, RAC1, ZNF527, CD74, OR5K3, MRPL4, ORC4, STIL, DYRK3, WNK2, GADD45G, HERC5, TRIM27, KLHL34, HYAL2, IL11, DDR1, PTPRB, CREB5, ABCB5, SOCS4, CCR1, TFAP4, CDK2, TCERG1, LOXL2, PAK2, MYO1C

Column: DataSheet_1.xlsx-Supplementary_file_1-Unnamed_319
Caption: R-packages limma (28) and clusterProfiler (29) respectively. The gene set libraries for GSEA ( **Supplementary File 1**)  Gene set library for GSEA  Click here for additional data file
Genes (56): HPF1, CITED1, CDC73, TRIM32, WARS1, BEND3, ID1, OPHN1, SSX4, TFAP2B, SGK2, RPS15, HBS1L, EZR, OSR2, RPL36A, TRIM25, RAC2, ARSA, PPP2R2D, DRD2, PHF3, ALDOA, ZNF525, SOCS1, PCID2, GDF2, DRG1, FGF20, OR5K2, RHOA, CEACAM6, TBC1D3, VIPAS39, PDE12, UBE3B, IGF1, FARP2, ABCB6, NLRP9, ZBTB38, DDX5, TGFB2, TP73, CCL3, P2RX4, NF2, LOXL3, EP300, PKM, DYRK2, HERC4, FOXE3, RTP1, HFE, ZNF703

Column: DataSheet_1.xlsx-Supplementary_file_1-Unnamed_320
Caption: R-packages limma (28) and clusterProfiler (29) respectively. The gene set libraries for GSEA ( **Supplementary File 1**)  Gene set library for GSEA  Click here for additional data file
Genes (58): FAT1, ALDOC, SOCS2, RPS6KB2, TFAP2B, ZNF888, P2RX3, CCL4, TBC1D10A, ID3, WNT5A, GRIP1, KLHL35, ZKSCAN1, IL10, BLZF1, CRIPTO, CITED2, BMP15, SGK3, PDGFRB, ZBTB33, SEC13, PIGL, HGF, OSR1, MARK1, RTP2, MAGI2, MCM3AP, CSTF3, PAK3, IL12B, BTRC, PAK1, CD27, IGF2, MRPL3, CEP43, INSL6, FGA, ARSB, HERC3, RAB7A, CD80, TOP1MT, TGFB1, CLCNKB, CSNK2B, MC1R, TFB2M, UBA52, MRPS11, PPP2R2D, VPS4A, OR5K1, EXO1, ERCC3

Column: DataSheet_1.xlsx-Supplementary_file_1-Unnamed_321
Caption: R-packages limma (28) and clusterProfiler (29) respectively. The gene set libraries for GSEA ( **Supplementary File 1**)  Gene set library for GSEA  Click here for additional data file
Genes (57): SNW1, MFSD2A, OSR2, PELP1, PTK2, HDAC6, IGHMBP2, TNFRSF25, ASTL, KLF4, ASB12, MBTPS1, RAB10, ORC3, ID2, ABL1, ST8SIA2, KIF14, ERN2, ACTR10, GLRB, ANKRD1, PDGFRA, TLR4, ITGAX, RPS6KB2, XRCC5, POU3F3, KDF1, INSRR, CIB1, MARK4, IL12A, FGF23, CROCC, SUMO1, CLCNKA, ZNF81, RPS6KB1, RASD2, HERC2, PSEN1, CTR9, SSX2, FOXD1, CNBP, PIM2, PTGFR, FAT3, TNKS, IGF1, NOM1, RAB5C, OR2T10, H3C1, TAF9, EOMES

Column: DataSheet_1.xlsx-Supplementary_file_1-Unnamed_322
Caption: R-packages limma (28) and clusterProfiler (29) respectively. The gene set libraries for GSEA ( **Supplementary File 1**)  Gene set library for GSEA  Click here for additional data file
Genes (56): UBE3C, SMAD6, CCL3, FBXO31, BMPR2, ZBTB1, ATR, AATF, BTRC, FGG, TOPBP1, RPGR, IL2RA, FGF22, PRLR, NLRP7, ABCB9, ZNF83, APOBEC3A, TFAP2C, ERCC6, GDF11, HNF1B, CCR7, PATL2, PISD, ID4, RPS6KB1, HNF1A, GFI1B, RANBP2, PELO, VEGFA, ZNF883, HJV, POLD1, TBC1D4, ALDOA, OSR1, XRCC6, E4F1, GIT2, GAB1, MARK2, ZKSCAN5, P2RX2, MYO16, PIK3R1, UNC93B1, ETS1, CEP164, ALG5, APC2, NUMA1, SLC44A2, KNDC1
